Paper: PMC12501064 (part 3 of 5)
Gene lists read by software from the paper's tables and supplementary files (Rummagene). Names were converted to human gene symbols, whatever the organism studied; row order is not kept.

Column: 42003_2025_8786_MOESM4_ESM.xlsx-Suppl_Figure_12B-F-Supplementary_Fig_12D
Genes (2133): CALU, RPS27, RGS20, CADM1, POTEH, VPS13C, LAMB1, EEF1E1, SUZ12, PTBP3, BAX, ATP1B3, MYH4, SNRPD1, TMBIM6, TNFRSF12A, EXOSC10, TOMM22, LGALS1, TOP2B, FLT1, ARPC3, KCNH4, ARCN1, RRP7A, SLC4A8, RPS6KA4, THRAP3, STOML2, FAM9B, CXADR, BUB3, KCNB1, BTNL8, GLRX3, ABCF2, TPR, SND1, CAMK2G, ULK2, SNX27, ESYT1, SUMF1, NDUFA9, RPS20, CNN2, APLP2, FRYL, PLEKHG7, FAM171A2, FKBP8, NUDC, CCDC87, PKLR, KIF2A, HBB, CSE1L, ATP5F1A, KRT77, NBPF11, PPP1R12A, RPS2, COXFA4, EEF1A1, API5, RPL12, GSTP1, MRPS5, GLMN, SQOR, NT5E, ACADS, EIF3A, LRRC10, TUBA4A, SNRPF, LAMP3, MYBPC2, OGT, MYL12B, IGSF8, EIF2S3, SAMD4A, NUCLEOLIN, CSTF3, SFRP1, EVI2B, PEX3, CDS2, AKAP12, CSNK2A2, LRP2, GTPBP4, PCDHB15, HMCN1, TMEM106B, ALKAL1, PALB2, SLC12A4, RTN4, CCT2, SNRPD3, AP3B2, SEC24C, SPATS2, SIN3A, ZFHX3, CPAMD8, MARVELD1, DYNC1H1, HNRNPUL2, SDC4, MAP1B, ANK1, MME, ATP11B, CLTC, BTN3A1, LRRC47, CTNNB1, RPS13, EIF3I, CEMIP, SEC24A, ERP29, GRWD1, WDR3, RPL37A, EFTUD2, SLC35G1, RAB9A, FAM171B, ATP6V0C, SLC25A20, PKM, LEO1, PLPP4, GGACT, SLC4A3, ARVCF, RIPPLY2, NUP58, GAB2, NOTCH4, FUBP1, CLGN, TJP1, PHB2, SLC6A6, SNAP23, ANXA2, MUC16, BIVM-ERCC5, LRP1, ATP8A1, ROR1, NVL, COL4A6, CTSD, EBNA1BP2, SAFB2, OR8G5, BROX, EIF3F, CUL4A, PI4KA, RAD54L, PCDHGB2, CERS2, ILF3, TLN1, RPS21, ANKRD62, ARHGEF4, LAMC2, MCMBP, GNAS, SLC4A7, CD99L2, HDAC4, SLC25A5, ACTB, ADGRA3, BMPR2, PARP6, RPS9, CLPS, FAS, ACSL4, RPS18, FYN, MRPS17, ARK2N, LARP4, BTN3A3, ECE1, DNAH2, DLG1, UTP6, SLC1A5, RPL13, STEAP1B, AP1G2, AGT, SERPINB8, PLA2R1, ITGA4, HEG1, NDUFS1, CAPN2, EFNB1, TAX1BP3, TTLL1, IPO9, RPL4, GOLGA5, NCAPH, SFMBT2, ZBTB16, SLC17A5, EFNB3, JPH4, SV2A, UTP4, F5, UTP18, XPO1, KARS1, KPNA2, EHMT2, HSPB1, SF3B1, NT5DC1, SRPRA, LAMTOR1, IL17RC, ATP6V1H, HNRNPD, OSBPL11, STRN, ATP2B1, RRS1, TRIM50, HSDL1, MRPL58, CAND1, BTN2A1, ARHGEF17, CALCOCO1, PSMC2, ACBD3, HPCAL1, UBLCP1, ITGA2, SCAMP3, EPHA1, PEX10, RPS7, HSPA9, NDUFB6, KRT16, SRCAP, ART5, FUBP3, RAB1B, CDR2, ACOX1, ALCAM, NSF, MXRA8, PPP1R9A, AMIGO2, ARHGEF1, TPRN, EEF2, UGT3A2, UNC13C, CLDN12, TMEM50A, GLG1, DIS3, EIF2B5, PDGFRB, SRRM1, CPSF6, LRRC8A, SNRNP40, PCDH1, SLC5A6, TRIOBP, MXRA5, UTP15, PRDX3, PGAP6, ATAD3C, KIAA1755, DDX46, RPL7L1, IRF2BPL, TRPM7, GAS2L3, H3C7, BEND3, FXR1, COX7A2, EIF6, EHD4, HNRNPCL1, TNRC6B, HNRNPUL1, RBM17, XPO7, TTC7A, MET, GLI1, RSL24D1, FGF2, HSPA5, GCN1, RANBP1, SMARCA5, SMC2, ERBIN, SDC2, TKT, OXTR, UBE2N, ADAR, CYB5A, FOXP2, MEAK7, RPA2, DPYSL2, ZNF644, MRPS11, EXOSC9, SEMA3E, CGB1, HNRNPU, ANXA5, POLDIP3, YWHAE, SRSF3, ETV5, NWD1, UBA1, DLAT, CTNNA1, ATXN7L1, KRT5, WDR46, SPTBN1, NDUFB11, MRPL20, HSD17B4, MMP14, SKP1, GAS7, LSS, TRPM6, RAB13, UBB, SMN2, ZSWIM6, VARS1, ACAN, LRP3, CAVIN1, CTTN, DBN1, DAXX, UBAP2L, HLA-C, BACE2, COLGALT1, ARL1, NUP88, DAGLB, SCUBE1, RGPD1, CCDC110, MIB1, GJD3, SLC5A3, DAP3, SLC16A3, ACADVL, CD47, SERPINE1, SPAG11B, BMPR1A, MCM6, NEDD4L, UCHL1, MGAT5B, MCCC2, H2AZ2, DDC, LMNA, MMP2, NEDD4, C1orf141, RPL27A, DCN, PCDH20, TTN, PARP1, F2, MACROH2A1, MATCAP2, RER1, KRABD3, NOP56, DNAJC27, SHC3, JUND, CSDE1, GMPS, COPB2, AK2, IER5L, EP400, ABCA1, OR6S1, SLIT1, EEF1G, DUT, EMG1, HNRNPM, AHCY, KIAA1549, PA2G4, CNNM2, PUS10, GRPEL1, RPL26, COL5A1, PTPRJ, PRAF2, NBEA, ATG13, CDC73, PPP1CB, EEF1B2, SCN8A, SRSF11, EDF1, ZNF354B, FAR2, VASN, HAT1, RAC1, TRIO, KCNA1, CANX, NTM, NUP214, RFTN1, ELFN2, GABRA3, ZNF441, CCNT1, RAB3B, PLXNB2, ROS1, FXYD5, HYOU1, RPL10, PBXIP1, EFNA5, THSD4, SEH1L, APOA2, STXBP5, PLXNA4, DNASE1L1, PCDHGB1, PCDHGC3, NPHP4, CYP51A1, TXNDC5, EED, MEIOC, ACSL3, UBTD2, NONO, SLC1A4, TIMP2, ARSI, CDCP1, SLC7A2, LDB1, SLC12A2, DPYSL3, GDPD5, NPM1, CCDC149, SLC25A6, SSBP1, VPS26B, MINK1, BPNT2, RAB11B, BIN2, NECTIN2, MIEF2, RRP1, PAICS, MAP1S, ERBB2, PSKH2, TUBB, TFG, RPS25, PSMC5, CLPB, HDGF, ALDH18A1, KANK2, RBBP7, COL12A1, NPEPPS, DNAJB6, DAD1, SERPINH1, GIPC1, PYGB, DCTN1, RNF144B, TPSG1, ARHGAP44, B3GALT6, HTRA1, RPL23A, SLC26A6, FASN, PCCA, CCT4, SF3A1, DIAPH3, CLMP, KRAS, PYCR2, ENPP7, FIGLA, MRPL47, PCNT, KIAA1671, BRD9, EAF1, CNST, SLC8A1, SLC11A2, EIF3G, CKAP4, PIEZO1, FAM241A, STAC3, SRRM2, RPS15, GRM8, LRIG1, THY1, ZC3H4, TFRC, NCR3LG1, ATP5PO, IMMT, IL13RA1, MACO1, CSPG4, TUBB4B, APOB, POSTN, IGF1R, TIAM2, TIMM50, PURA, ENPP1, ITIH1, DYSF, SLC2A12, ABHD15, MPDU1, ZNF821, PSMA4, MFN2, CRKL, GBA2, MYB, VAT1, SMARCC2, GREM1, SLC38A1, ARPC4, KRIT1, LRP8, UBAC2, HMGN1, MFSD6, USP7, ZNF770, PCDH10, ATP5F1B, RPP30, KIDINS220, PDS5B, RPS5, MAP7D1, LRPAP1, SLC29A1, ZNF646, LRRC8D, SPATA2, PTGFRN, RPLP1, PDCD11, NOTCH1, EEF1D, ETHE1, ITPR3, ACACA, FADS1, PTPRG, HMOX2, NISCH, ZDHHC21, LRRC4C, PTPRM, CCNB3, PCDHGB7, CCN2, WNT5B, SPTLC2, CD81, RPS12, GALNT2, PRP4K, MRPL37, PGD, PCMT1, ITGA5, RANBP2, AP3D1, WDR55, KIF20B, LONP1, SFT2D2, CYB5R3, IL6ST, MAP4, LCLAT1, RPL5, SNTB2, RRAS2, CMTM6, KIF21A, BUD31, ATP13A3, MTREX, ALS2CL, HNRNPH3, EIF3M, NLGN2, ATP6AP1, CD151, SPATA32, SHMT2, FGFR4, HSP90AB1, ARID1B, MPRIP, PRKAG1, KIAA1549L, SH3BP4, LMNB1, ANKRD17, GPR176, PREX2, H2BC3, AAK1, SON, CACHD1, SPTAN1, ATP5ME, CDH4, ACLY, ATP5F1C, RPL18, NLRC5, NIBAN2, RGS11, IL18BP, SLC44A2, CSNK2A1, SFXN3, PABPC1, ACOT9, FAM3A, EPPK1, SLC5A9, GPR179, JUP, CASR, PTBP1, FGFRL1, ZYX, UBXN1, PHLPP1, U2AF1, GAREM2, GTF3C2, KPNB1, ITGAV, MRPS14, ITGB8, NT5DC2, ZRANB2, TUBB2B, AGAP2, TPBG, SMTN, ANAPC4, SFXN1, PLS3, ITGB5, DEK, NOC3L, STEAP3, TENM3, SLC33A1, FBP2, SLC6A9, RBBP4, SLC22A7, RPS24, SNRNP200, FBXL19, KRT39, TUFM, AGPAT1, AGTRAP, HNRNPH2, HACD3, ADGRG1, HEPACAM2, KRTAP6-2, EIF3E, MDH2, KRT10, RPL3, PCDH11Y, ANTXR2, CELSR1, TSC2, ARHGEF16, RPGRIP1L, PES1, ACIN1, C8orf88, VPS28, TRIM28, SLC3A2, PSMB6, TCP1, TMED10, UTP20, ANXA1, CPSF7, ATP2A2, SF3B2, HIP1, RAB32, PPIA, EIF2S1, NIPBL, KIRREL1, WDR75, SLC7A11, IL17RB, RPS15A, SMC3, RRBP1, COPE, DSP, ENO3, PSMC3, PRDM11, PSIP1, KRT8, AP2A1, ZGRF1, SLC39A14, DNAH14, SMARCE1, INF2, RPL23, PGAM1, SERINC1, LMNB2, CADM4, SNTA1, NUP62, EIF1B, TPM3, P4HB, ATP4A, PRKDC, DTNB, PVR, RIMKLB, PLPP3, MGST3, EPHB2, ACTL6A, CEP164, KRT9, WDR12, PTPN11, AP3B1, THBD, ALDH7A1, PTPRF, CLPP, APMAP, ARHGAP32, NDUFS3, STAT1, CAST, NDUFA5, C1QBP, PTPRT, DHFR, ACOX3, PCBP2, POLR2B, GAA, ENKD1, DHCR24, HEATR1, PRPF40A, SF3A2, COX4I1, PPP4R3B, MIDEAS, CDC42EP1, SUPT16H, PACC1, DDX18, NSUN2, FXR2, RPL7, ZNF638, LRRC59, USP11, DPP3, CNNM4, IBA57, APP, CNOT12, ARFGAP3, FNDC3A, ACTR2, SNRPD2, FKBP4, ERLIN1, RPL27, LAS1L, SHISA2, TPM2, ATG9A, L3MBTL1, MTHFD2, HPX, PRELP, CHERP, WRN, LANCL2, ANTXR1, CYP4A22, CDH2, DOCK10, VCP, TRIP12, PRSS23, SCN1B, MYLK, SLC20A1, ABCE1, ALB, BTBD8, POP7, AMIGO3, SRSF7, PAG1, SPEF2, DCTN2, SAFB, DDX39B, AFDN, MYEF2, ATP13A1, LAT, LDLR, RBFOX2, MEST, LMAN2, VPS53, DSC3, CSTF2, COPB1, PCDH7, TRMT44, HADHB, TGM2, MCM3, CPNE3, RAB18, ZNF318, NHERF2, MYH2, CDH13, MTA2, CCDC69, ARPC2, CCAR1, PLAUR, PCDHB14, U2SURP, AP2B1, ASTE1, PSAPL1, TAF15, CLTA, RAB1A, AFMID, CAPRIN1, ATP11C, KCTD9, WIPI2, HSPA8, RTCB, INKA2, WDR77, TCF7L1, PTPRK, DNAJA3, ZRANB3, DHX9, SSB, EIF3L, GPANK1, DSG2, PTPRD, IDH3B, SEMA3A, SCFD1, ZNF154, WASHC2A, DCBLD2, SERBP1, RPS16, OAT, SERPINA1, PLOD3, SLC35F5, ZFC3H1, BCAM, GARIN4, CAV1, BAG1, TRAF3IP2, P2RY13, KRT19, DDX42, SF3B6, SLC67A2, PRDX5, F10, ARL6IP5, NAGK, CNTRL, LTBR, PBRM1, RAB27A, DDB1, PDLIM1, RPL36, DNM2, SLC9A7, CNNM1, PDLIM5, CRTAP, COL1A1, TRHDE, BEAN1, PPP2R1A, TBR1, OCLN, RNF183, FAT3, RAI1, TRMT6, DNAJB2, PDIA6, COX10, RPL21, DEPDC1, SLC35E1, SEC23A, NRDC, NUP153, VSIG2, H2AC8, MAPK15, DDX17, MAGI1, MYL9, PSEN1, GBA1, PTPRB, MYO18A, DHX57, RELL1, MAPK1, SLC25A24, BAZ2A, FAM120A, RARS1, NOTCH2, GPC1, TMEM63B, SRRT, XPR1, CCZ1B, APOA1, FGFR2, RPL10A, VCL, MAPK1IP1L, EIF4A3, ADGRL2, DISP2, NOL9, RFC1, CCT8, FUS, CD99, VPS35, DCAF1, MATR3, RBMX, AIP, CLPTM1, MCF2L, GPC6, ATP5MF-PTCD1, PRPF4, HIGD2A, TNFRSF10B, ATP5PD, SELP, XTBD1, MLH3, KRT1, COG2, SYNE1, ANKLE1, PACSIN3, PTPN14, MYH9, ASXL3, SH3GL1, RAD21, PHLPP2, YIPF4, VWDE, LITAF, CFL1, EZR, TUBA1A, ATP1B1, FSIP2, DET1, CCT5, PLS1, PDHA1, REXO4, PFDN5, EMD, KRT2, GPX1, SLC24A2, SSRP1, AXL, SLC9A6, FBN3, NEO1, MSANTD3, NLGN1, TGFB1I1, FH, GNL2, MYBBP1A, ABCC4, EMB, MRPS22, LRRN1, TSPAN14, PGRMC2, KHDRBS1, FGFR1, EPB41L2, ACTA2, SERPINA5, TPK1, HSPH1, WLS, PLEKHA8, CALD1, THOC2, DCAF8, ILF2, DCDC1, ITGA6, HMGCS1, CAV2, SNW1, ZSCAN5A, EPHA2, SEMA4B, PLXNC1, ADCY2, HOOK3, NID2, PDS5A, EVA1A, MAP3K20, LYZ, PODXL2, LOXL1, HLA-F, DDX21, RACK1, MYO1B, TSPOAP1, MKI67, TGFB1, SLC25A3, SRPX, HSPD1, SEZ6L2, CREB3, FUT2, CUL3, SEC23B, SUSD1, COL4A2, HK1, ABCC1, HERC2, RAVER1, SYNCRIP, CAPN1, CDH6, SORBS2, PLK1, MGST2, NSDHL, CBX3, GFRA4, SEMA7A, SYMPK, RAD23B, HNRNPH1, MUC4, VDAC3, MYOF, PSMD7, BSG, LRRK2, KRT14, SMAD9, RALY, RPS4X, DNM3, SLIT2, FEN1, HLA-G, IPO5, CKM, XRCC6, RTRAF, TMEM237, GAD1, PRKCG, CHD4, GPX8, TRIM24, DMAP1, EXOSC7, DDX47, ALDOB, RADX, RBM15, ATP2C1, RPS3, EMP3, SLC7A5, SCN2A, PDIA4, TCERG1L, RUNX2, PRXL2A, PTPRS, PPFIBP1, LDHA, DNMT1, ITGB4, TTC21A, RPS23, PCCB, MRC2, VDAC2, ITGA3, ANO6, LRP1B, RUVBL2, TENM1, AHNAK, ZNF268, HSD17B10, RAB5A, RPL9, CHLSN, DHX30, PSMC1, BCAT2, GMPPB, RUVBL1, GTF2H2C_2, RPS8, SETD1A, USP3, ATP1A1, ULBP3, NAP1L5, BMS1, DDX24, HNRNPLL, RPL24, INSR, CYFIP1, PROCR, FTSJ3, CD9, TGFBI, RSL1D1, ABI3BP, RIF1, PDCD2L, HSD17B12, EPRS1, ANO10, TRPC3, NUDT21, USP5, PHLDB3, VPS51, PDCD1LG2, NRP2, TMEM47, CHCHD3, XRN2, MRPL39, PLEKHO2, PPP1CC, NDUFA10, ZNF778, PTX3, SP100, ASTN2, AMER1, STOM, GLYR1, TTC13, PRPF19, GLI3, ZNF100, SLC2A1, CAD, NUMA1, RPS17, PPIL1, KCNMA1, MPHOSPH10, TAGLN, CHRD, EGFR, CDC7, TMEM43, UHRF2, SLC44A1, MAGOHB, RPS6, TXNDC12, SNRPA1, TOR1AIP1, CEP170B, MTAP, UQCRC2, ZNF608, PSMD2, KIAA0319L, NGDN, NIF3L1, ATP6V0A2, DACT1, ITGB1, FZD6, H2AC19, CDC42EP3, ALDOA, HM13, C4A, EIF2S2, HNRNPDL, NELL1, LRPPRC, LCP1, WFIKKN1, SDC1, KCNN4, SRP14, ELAPOR1, RAB10, RPLP0, SCRIB, PRPF39, RGMB, CCDC18, MAP4K4, NAP1L1, BAG4, MCM5, F13A1, ANKRD26, ANGPTL8, NPAT, KHSRP, ACOT7, HSPG2, METAP1, HLA-B, CTHRC1, PSMD14, PABPC1L2B, SLC30A1, RAPH1, CENPF, FLNC, ITGA7, XRN1, GATA4, ACP5, SIGLEC10, FADS2, YEATS2, BTN3A2, SLC19A1, CD276, TMEM258, OXSR1, INO80B, MTDH, NUP210L, M6PR, GCNT4, RRP9, LRP10, CLIC4, CD44, ACAA1, MCAM, UTP14A, MRPL41, NEB, SLC23A2, ASCC1, PPP1R26, OR6M1, CACUL1, CYFIP2, DOCK7, ACTN1, TMEM132A, EWSR1, AHCTF1, C7orf25, GAPDH, LMO7, IMP4, AIFM1, AKAP8L, RPS11, DCHS2, SCML2, GPC3, SNRNP70, HDAC2, WDR33, VWF, SMARCA4, SBF1, PDIA3, BCAS4, ATP6V1A, FLOT2, COIL, TSBP1, SFPQ, ATAD3A, PARD3, SYPL1, MTHFD1, RPL13A, LOX, HNRNPR, PHGDH, PLCB3, EIF4G1, PSMD1, SEC61A2, TRAP1, MYOZ3, NAA20, TSLIG3A, PUM1, TARDBP, HIC1, BZW1, PEAR1, TECR, MYO1C, CAB39L, SRSF2, ADAM9, PML, MAST3, PLIN2, SYF2, EIF3B, CDC42, CBX5, CCT7, HNRNPA3, PPFIA1, SMC1A, H4C11, THBS1, YLPM1, NUP54, PLP2, MSH6, DLC1, IL1RAP, RAB7A, POLG, KPNA3, DCAF13, SNX9, WDR26, SPTLC1, MAT2A, ABHD12, WDR90, TXNDC16, DARS1, RPL28, ENDOV, SERINC3, FRAS1, SCD, ROBO1, AFG2A, H1-2, FBL, LTBP1, SAMD5, BEX3, OTUD1, VIM, METTL9, PFKP, NPTN, RAD1, CPD, KIF13A, KRT17, ERO1A, CDC42BPB, HP1BP3, NEXN, RAN, TACC2, LPCAT2, HSPA1B, SYNE2, PRPF40B, CPEB4, YBX1, SLFN5, C3, GNS, RELB, RECQL, ZC3H14, PFKFB2, TWNK, TCF4, CCT6A, ZNF649, RET, ANOS1, DDR2, HDAC1, LHFPL2, MTCH2, SLC4A1AP, PLCD3, UNCX, KHDRBS3, MAGOH, HNRNPF, ABCC12, FGA, DDX50, GFM1, MTOR, TUBB6, STEAP2, CRNKL1, ILK, SHCBP1, P2RX5, SDCBP, LRRC8C, EIF3D, CCDC186, SEC11A, MAGED2, SLC25A11, ZFP57, TNC, PCNX3, ADAM19, AP5Z1, STAB1, ESRRB, NDUFB4, PWP2, TM9SF3, BASP1, SLC6A15, SF3A3, CDC37, PSMA7, STX4, PINK1, SIPA1L3, PLXNA2, ANK2, GTF3C5, TERF2IP, MAN2C1, DIMT1, HLA-A, ACAT1, ANXA7, RAB3GAP1, PSMC4, PRDX2, ALDH1B1, TNFAIP3, FBXW10B, PODXL, PITPNM3, CDC5L, PCDH9, EIF4H, B2M, SEC13, PYCR1, ACTN4, MAP4K2, FAM234A, CLDND1, RPS10-NUDT3, GFPT1, TMPO, SCCPDH, TRPM2, CORO1B, EIF4G2, CALR, SHROOM4, PGRMC1, MCCC1, OCA2, DDX3X, ZC3H12C, TPM1, RPL22, RPS26, CTPS1, CTNND1, PSME3, GJA1, MRPL16, CAMK2D, LAMC1, RNH1, ARF4, PTPN1, TNIP3, RAP1B, PDCD6, PSMD3, AHNAK2, MPND, DDX27, PGAM5, MID1IP1, CD274, STAB2, NUP85, HMCES, RCN1, MGRN1, FLNA, VDAC1, ABCA13, BICRA, NGEF, RAB6A, PLXNA1, ANKRD13A, FAM171A1, NRXN2, SPNS1, PLXNA3, BANF1, MMAA, TMEM123, MT-CO2, GATM, RBMXL2, MAGEB1, LRRC8E, STING1, DNAJC13, THEM6, IGFBP7, RPLP2, PNLIPRP2, PLXND1, HTRA4, BCAS2, PPA2, NAV2, FLII, NCEH1, BTF3, G6PD, SLC20A2, MEGF9, FLNB, ACVR1, HNRNPA0, MECP2, HADHA, ATP7A, ASPH, MYADM, PKP1, NOL11, ARL6IP4, SETD2, HSD17B13, SRP9, ESCO1, CASP8AP2, TLR4, ITGA11, PLEC, NOP2, ATP10D, RRP1B, GOLPH3, PHB1, AIMP1, PAWR, TGM1, KAT2A, TMBIM1, DAB2, SEC16A, SFTPA1, RNF141, SPPL2A, ADRM1, F11R, MPZL1, RAD51AP2, SF3B3, PLOD2, CACNA1D, HS6ST3, IARS1, ADGRE5, CPOX, FAT4, TOP1, TNS3, SLC46A3, LIMA1, CCT3, TRIM29, CEP112, SIRPA, RPS28, PTF1A, ITGA1, RSF1, TSPAN15, ABCC8, ARID5A, PTK7, IGSF10, CREB1, HSP90AA1, MSN, CFLAR, SART1, RCC2, COPA, ACTR3, DSC2, TJP2, RBM25, LEPR, H1-3, CD109, CPT1A, RPS27L, PCLO, EHD1, QSOX1, ZSCAN10, ATP5MK, SPHK1, SYCP2, ZBTB7B, GANAB, HSP90B1, ACTBL2, KCND1, ADGRL4, VTA1, HNRNPK, HR, RPSA, LAYN, MAP1A, MVP, PALLD, SCN10A, PPIB, SYT1, NECTIN3, MRPS27, TYRO3, RETN, TTC28, SCAF11, TRAK1, U2AF2, H1-10, RPL38, DLST, MMP16, LARS1, PTPRE, TENM4, CROCC, IGSF3, RYK, NUP155, SLC16A1, ATP2B4, CELSR2, PANX1, ADAM10, PRDX1, SMARCA1, COQ8A, ATP8B1, DDX1, TNPO1, SPCS2, IGF2BP2, SMC4, CACNA2D1, WDR82, XRCC5, LEKR1, SLC38A2, CALM2, ALYREF, H1-5, RNMT, PICALM, TTYH3, EML4, SCARF2, PSMD11, RPN1, GPS1, EIF2B4, SEC61A1, EXOSC2, ADAMTS20, TMEM33, HFE, ICAM1, PCYOX1, SART3, PTDSS1, SPIN3, GET3, NCSTN, CACNA1B, SEMA4C, NCLN, WDR43, LANCL1, SNRPN, FRMD4A, WFS1, PRPF6, SF1, MRPS23, CNNM3, IDUA, ARF1, ATP5MG, FGB, USP10, MOXD1, HPDL, DDOST, YWHAQ, RPN2, DDX5, HNRNPC, CKAP5, DHX15, EIF4A1, TTPA, CAND2, LGALS8, OR2G6, SRPRB, RBMS2, SENP2, UGGT1, TMCC1, TNFRSF10D, PNN, G3BP1, HNRNPA1, PXDN, SLC4A2, ZNF74, FLOT1, COPG1, ANKRD34B, CCAR2, PDHB, DNAJB11, HNRNPL, PRPF8, PDLIM7, SLC43A3, SEC24B, UGDH, AP2M1, RAB21, ZNF146, TPP2, DNAJA1, VTN, BOP1, GLRX5, LBR, ERLIN2, TGFBR1, SURF4, SLC16A2, SORT1, CCN1, GAR1, HSPA1L, MACROH2A2, USH2A, SLC16A7, NAA25, DNAH11, ITGB3, FDFT1, ATF6B, GLIPR1, PCDHGA11, SHOC1, PDZD2, GNAO1, CD55, PMVK, TCOF1, PWWP3B, AKAP8, ADAM12, CACNA1S, SERPINF1, STRAP, RBM14, PSPC1, IFI16, CNKSR3, DCBLD1, HSDL2, NOP58, PAIP1, XRCC4, STXBP2, CAPZA1, VCAN, SMARCC1, MARCKS, SEMG1, SLC9A1, RPL34, TOP2A, RELA, SLC35F2, GPR34, TPCN1, PLOD1, TUBA1C, YWHAZ, DEPP1, SLC39A10, EPHA4, ANXA11, DERL1, ALPI, PKP2, RHOA, EXPH5, PEX11B, PFN2, EFNB2, ACAD10, TMEM248, MYL6, PFN1, RPL15, SEMA3C, KTN1, MRPL24, CTCF, PPP1R9B, ZDHHC5, GTF2I, GPD2, RECK, RAB8A, RNPS1, PABPC4, RPS14, DAG1, SLC31A1, RPL35A, MTHFD1L, TLN2, CMBL, CORO1C, RPAIN, ANKLE2, MOS, PDLIM4, SPATA31G1, FAT1, ADAMTS19, PALM2AKAP2, CS, PDE6H, RAP2A, SMNDC1, PTPRA, LRRC4B, MDGA1, ZZEF1, STAU2, CYB5B, HDLBP, ZNF621, NRP1, ECI2, RANGAP1, DNAJA2, HNRNPAB, RAB14, RBM39, PRKCSH, TP53BP1, PC, GOLM2, PHF6, IL17RA, ELAVL1, ABLIM3, FAP, RPL6, ASPM, LRP6, DDR1, STT3A, EPHA5, OR2A42, TMX3, SRSF1, DKC1, VPS26A, CABIN1, SQSTM1, GNL3, ENO1, PDE8A, PLA2G15, IQGAP1, PRDX4, JAM2, RAP2B, PRMT5, OPLAH, DPY19L1, NCKAP1, INPPL1, NNT, FARSB, CCDC80, C1orf159, PRMT1, ITFG1, SIGLEC1, PLXNB1, GALNTL6, PTPRC, ITIH3, FBRSL1, IGF2R, DDX39A, EPHB4, TRIP6, CEMIP2, EPHX1, GLUD1, KLRC3, DST, LAMA1, SLC26A2, ANXA6, GAS6, MAPK4, ZC3H7B, NAT10, FN1, HNRNPA2B1, COL27A1, RPL11, SCARB1, CPM, ATAD2, CHAF1A, DNAJC9, CDC50A, TNXB, PRRC2C, KMT2B, RAB2B, DIP2C, CAPNS1, PSAP, MOB1A, DDX3Y, HMGB2, PARK7, PPAN-P2RY11, SELENOO, RPL31, RCN2, PITRM1, NLRP5, COPZ1, ACTRT1, MACF1, PUF60, AK3, PLCE1, ZCCHC2, STAU1, NOL6, CTSB, DPF2, TNFRSF1A, GPATCH2L, LNPEP, GNG12, BAG3, POP1, COL8A1, H2BC5
